Paper: PMC9641277
Gene lists read by software from the paper's tables and supplementary files (Rummagene). Names were converted to human gene symbols, whatever the organism studied; row order is not kept.

Column: DataSheet1.xlsx-Supplementary_Table_1A-Ferrotosis-related_genes
Caption: Click here for additional data file
Genes (197): ATP5MC3, ACVR1B, YY1AP1, SESN2, ARRDC3, DPP4, SLC3A2, NOX5, SQSTM1, HIF1A, MTDH, PRKAA1, PTGS2, ACSL4, AGPAT3, MT3, AURKA, DNAJB6, ATG7, ZFP69B, HMGB1, MAPK1, KLHL24, TMBIM4, SRXN1, BECN1, PLIN4, ALB, DUOX1, NOX4, PEBP1, UBC, LURAP1L, XBP1, PANX1, GPT2, CBS, VDAC2, OXSR1, IFNG, RRM2, RPL8, ALOX15, HRAS, HERPUD1, STAT3, SLC1A4, NQO1, SOCS1, SRC, SETD1B, CISD1, GDF15, KEAP1, NRAS, SLC2A12, PML, TF, ELAVL1, MUC1, NFE2L2, ALOXE3, HMOX1, EIF2AK4, HSD17B11, TXNRD1, NCF2, SLC1A5, YWHAE, DDIT3, MIOX, RB1, CYBB, TSC22D3, CAPG, MAP3K5, TNFAIP3, TGFBR1, NNMT, VLDLR, PHKG2, KRAS, DRD4, GABPB1, CS, NF2, ISCU, BNIP3, CEBPG, SLC2A6, PRDX6, EMC2, AIFM2, ALOX12B, ACSL3, TP63, ALOX15B, NCOA4, ZNF419, CHMP6, PGD, LONP1, FADS2, EGFR, NOX1, BRD4, VEGFA, FH, SLC2A14, AKR1C3, SLC2A8, ABCC1, PRKAA2, HSF1, MAPK3, SAT1, PLIN2, ALOX5, MT1G, SLC7A11, FTL, ALOX12, HSPB1, G6PD, CISD2, TRIB3, PSAT1, ZFP36, NOS2, TP53, MAPK14, CAV1, GOT1, ATM, EGLN2, HELLS, SLC2A3, EIF2S1, IDH1, ANGPTL7, SLC40A1, LPCAT3, JUN, BAP1, ATF3, NGB, RIPK1, HIC1, CDKN1A, CHMP5, SLC2A1, MYB, ATF4, LAMP2, CDO1, ANO6, ACSF2, HNF4A, GCH1, ATG5, JDP2, TUBE1, IREB2, GPX4, CD44, NFS1, AKR1C2, FTH1, SCD, CA9, PRDX1, HBA1, DUSP1, HSPA5, PCK2, ATP6V1G2, OTUB1, ZEB1, DRD5, STMN1, CHAC1, AKR1C1, BMAL1, CDKN2A, GPX2, DDIT4, ASNS, TXNIP, FBXW7, RGS4, DUOX2, MAFG, PROM2, SLC7A5, SELENOS, TFRC, CARS1

Column: DataSheet1.xlsx-Supplementary_Table_1A-HGNC_ID
Caption: Click here for additional data file
Genes (198): RRM2, YWHAE, TXNIP, PLIN4, GPT2, PANX1, NGB, AGPAT3, MTDH, SLC3A2, CHAC1, KEAP1, SQSTM1, SETD1B, FH, EIF2AK4, AURKA, MAP3K5, LPCAT3, ATF3, PGD, HMOX1, ALB, LAMP2, PML, MT1G, TGFBR1, AIFM2, SESN2, CISD2, CHMP5, BECN1, NOS2, TF, GOT1, SCD, MYB, MAPK1, YY1AP1, TRIB3, CARS1, HRAS, TXNRD1, IDH1, LONP1, HMGB1, ZFP36, VDAC2, FTL, SRC, VLDLR, MAFG, NNMT, HIC1, SLC2A12, IREB2, RPL8, ATP5MC3, SOCS1, TSC22D3, PRKAA2, RIPK1, FBXW7, EMC2, ABCC1, HSF1, PRKAA1, CS, TAFAZZIN, PRDX1, BMAL1, FTH1, GDF15, SLC1A4, DRD4, SLC2A8, HERPUD1, DDIT4, CISD1, VEGFA, IFNG, PLIN2, DUOX2, UBC, NCOA4, EIF2S1, ASNS, JUN, OXSR1, TNFAIP3, ALOX15B, FADS2, STMN1, SAT1, OTUB1, MAPK3, NQO1, NOX1, ACSF2, TUBE1, PROM2, SLC2A1, CDKN1A, CYBB, BRD4, NFE2L2, DDIT3, HELLS, ARRDC3, CBS, GPX4, SLC1A5, PHKG2, AKR1C3, CA9, CDO1, SLC7A11, ISCU, EGLN2, NF2, SLC2A14, CAV1, PSAT1, GPX2, HNF4A, ALOX12B, BAP1, CHMP6, ALOX15, SLC7A5, ZFP69B, ATP6V1G2, SLC40A1, PCK2, CAPG, HBA1, TMBIM4, ALOX12, AKR1C1, MT3, CDKN2A, ELAVL1, TP63, TP53, GABPB1, KRAS, G6PD, SLC2A6, ATM, SELENOS, PTGS2, SRXN1, ALOXE3, ALOX5, ATG7, NCF2, XBP1, HSD17B11, ATG5, SLC2A3, GCH1, ACSL4, ACSL3, MAPK14, NFS1, DUOX1, PEBP1, ACVR1B, DPP4, KLHL24, DRD5, ANGPTL7, CEBPG, RGS4, DNAJB6, BNIP3, HSPA5, PRDX6, STAT3, EGFR, TFRC, CD44, NOX4, RB1, ATF4, MUC1, JDP2, LURAP1L, HSPB1, HIF1A, NRAS, ZEB1, ZNF419, AKR1C2, DUSP1, MIOX, NOX5, ANO6

Column: DataSheet1.xlsx-Supplementary_Table_1B-Symbol
Caption: Click here for additional data file
Genes (1241): CD1E, IL36A, CLEC11A, CRABP1, APOBEC3G, CACYBP, MDK, GPR33, IGK, MSTN, TAPBPL, BMPR1B, SPINK5, SEM1, IGH, UNC93B1, LTBP2, NOX5, DDX17, CXCL12, GDF3, PSMD7, PLA2G2A, TAFA4, EIF2AK2, ROBO1, LANCL1, AREG, DEFB129, PGC, PGF, NR5A1, SLPI, CCL20, IL20RA, CHGB, CX3CR1, CCL25, FGF9, CCL18, STAT1, STAT3, LEAP2, GALR2, NPFF, PTK2B, LTBP4, CETP, GPR17, DEFB1, CALR, TXLNA, ANGPTL4, BPIFA3, SPAG11A, DEFB128, FAM3C, MUC5AC, BPIFB6, UTS2B, PIK3CB, NFYC, GIPR, BMP1, IL19, TPT1, TMSB15A, ANXA6, CCL14, ANGPTL3, MX2, KIR3DL1, TMSB4Y, RLN1, NFKBIE, PLAU, IFNE, RBP7, IL16, DEFB132, LOC102723407, NTF3, GLP2R, SEMA4F, IFI30, APLNR, SERPINA3, PLXNA2, BECN1, BTK, FCN2, S100A11, RELA, HLA-DQA1, INS-IGF2, RXFP3, DEFB121, GDF5, JAK2, IL17D, ACKR2, FGFR2, NMB, FGF19, NFAT5, CD4, LTB4R2, FGFR3, TCF7L2, S100A9, IL3RA, AVPR1B, NDRG1, C3AR1, RNASEL, SEMA4B, CSHL1, UCN, CCL16, RASGRP3, NR6A1, NLRX1, IL10RB, S100A2, DEFB136, S100A8, TAP1, PROCR, SLIT2, GDF2, FAM3D, LMBR1, PTGS2, KLRD1, GKN1, SFTPA1, MMP12, MTNR1A, WNT5A, FLT3LG, TNFSF11, BMPR2, CD1D, SP1, BPIFA1, CALCA, IL13RA1, NMBR, DEFB110, IL2RG, ICAM1, ACKR1, FCER1G, SERPIND1, TLR1, TYMP, ACVR2A, TK2, KLRK1, PGR, ECD, CTSL, CTSE, BCL3, RAC2, SLC11A1, NODAL, PML, HSPA1B, SEMA4A, NRG2, MYDGF, IL2RA, MET, PLTP, KIR2DS1, ALB, OGN, RAET1L, CCL4, CREB1, KIR2DL1, IFNLR1, GDF15, MCHR2, IL37, NPPA, CXCR5, PGLYRP2, ACVRL1, IFNGR2, TRPC4AP, PSMD2, VIP, CD79A, NOX3, S100A7A, SEMA3B, IL6R, CCR4, NR1D2, HLA-C, INHBE, ADRB1, LTBR, LEP, IFIH1, PLCG2, SCGB3A1, CKLF, CSH1, EGF, KIR3DL2, NR4A2, FABP2, NR3C2, ESRRA, NOX4, BRD8, NOS1, SEMA6C, BPIFB3, CLEC4M, LGR6, GRP, IL31, NFKBIA, PPP3CB, PDIA2, LTB, PDGFRL, HTR3C, BPI, CXCL2, PSMC3, IFNAR2, MPO, CXCL9, ARG2, CXCR3, GHR, RNASE2, IFNL1, NFYA, NR1H2, GRN, FGF3, FGFR4, CMTM8, S100A1, HLA-DQB1, S100A10, LCN9, GREM1, TMSB10, LYN, SECTM1, APOD, CD1C, AMBN, RSAD2, RLN2, CCN2, NR1D1, NPY, INHBC, GPI, NRG1, SEMA3C, NGFR, BPIFA2, REG1A, AIMP1, TANK, PI3, LTA, IL17A, CCL8, RFXAP, ABCC4, CHP1, MMP9, BMP3, ADAR, LACRT, LHB, BPIFB4, TG, TAFA2, FCGRT, BPIFB1, ACVR1B, IL10RA, IFNA14, PTGDR2, OSMR, TINAGL1, LIMS1, BTC, CTSG, TYK2, DEFB105B, MLNR, FAM3B, CANX, ULBP2, PIK3CD, IL18, TRIM22, INPP5D, IL18RAP, AGT, NOS2, CCL11, OPRL1, IL1B, IFNA6, FGF6, NOD2, RLN3, LTBP1, CSF1R, IL10, DMBT1, MC1R, LIFR, ZC3HAV1, LRP1, SOD1, CCL24, HRG, CRIM1, TGFB1, ACO1, GFAP, NR2F6, TAP2, CDH1, FGFR1, FGF10, PDGFB, RAET1E, TAPBP, IRF1, GDF10, HLA-DRB1, IGF1, CD320, TKFC, ANGPTL6, TNFSF9, CMTM6, KNG1, IRF3, DEFB131B, IFNA7, C8G, EDN2, DEFB118, KCNH2, GPER1, PROK2, TLR8, IL31RA, PPBP, ESRRB, CXCL14, FGF16, IL22RA1, CD22, IL38, SFTPD, DUOX1, MAP2K1, AKT2, PTAFR, A2M, AMHR2, PPY, AGTR2, LYZ, BPHL, OSGIN1, HSP90AB1, HCK, AEN, CRIPTO3, ADIPOR1, TPM2, GHRL, PDGFRB, OSM, SAA2, MICA, DEFB130A, HTN1, EED, PSPN, CRP, MAP2K2, IL25, TCHHL1, IKBKB, SEMA3E, EPGN, ACKR3, TLR7, IL17B, PLXNB2, IKBKE, DEFA1B, GHRH, CCR7, HRAS, IL4R, DEFB123, CD40LG, CARD11, NFKB1, MTNR1B, ANGPT4, PROK1, HSPA5, CD81, ROBO3, EDN3, ZYX, RAC3, CCL3L1, AZGP1, CCL13, TXK, PLXNA1, NR3C1, SOCS3, PMCH, HBEGF, NR2C2, C5AR2, CXCR2, CSF1, CCL23, BMP6, TBK1, TAFA3, CD209, SLC10A2, SEMA4C, HNF4G, CSF3, PTX3, CXCL17, FASLG, RIGI, GH1, DEFB106A, CRIPTO, MASP1, ADM2, PDIA3, CAT, KIR3DL3, RELB, CHGA, CCR9, CCL21, CGB3, CSF2, ACVR2B, SEMA3G, IL7, MPL, UCN3, NR2F1, RABEP2, GDNF, KIR2DL4, PLXNA4, IL24, TAFA5, SEMG1, DEFB112, TNC, CXCL6, SRC, ARTN, ULBP1, NRP2, HDGFL3, CMTM5, SEMG2, CMTM1, PF4, BDNF, GNLY, AKT1, LEFTY2, DCD, NPR1, FABP12, AP3B1, PSMD10, PENK, CCR8, KLRC4, RBP5, TAC1, CST4, PDGFRA, IL11, BLNK, PMP2, NPPB, CX3CL1, KLRC3, S100A5, WFDC2, SCG2, CCL3, CSRP1, RBP2, IRF7, GNRH1, C5AR1, TRH, CRHR1, PLXNA3, KLKB1, BMP8A, CCR5, PGLYRP3, IL15, TMPRSS6, DEFB104A, NAMPT, IL9R, APOM, GDF7, BMP8B, TNFSF8, IFITM1, DAXX, FURIN, FABP6, HLA-E, S100A13, OXTR, SYTL1, ESM1, GALP, GDF9, IL26, FPR2, FGF1, DEFA4, PSMC6, BMP5, DEFB135, PDGFC, MAPK8, AGER, ADM, CCL3L3, CMTM4, HLA-DOA, ACVR1C, CSF2RA, BIRC5, TSLP, CRHR2, HLA-DRB5, IFNA21, GNRHR, HLA-DRA, PPP3R2, IL5RA, DEFB107B, AVPR1A, NFATC1, FGF17, PSMC5, GALR3, DEFB114, HSPA2, GDF1, LALBA, RFX5, PLXND1, FABP9, NR4A1, CCR6, INHA, PCSK1, CLCF1, HLA-DRB3, HDGF, MIA, IL17RE, LTF, SEMA6D, CCRL2, TNFRSF10A, MC2R, IL12RB2, IL13, PSMD1, DEFB127, IL36RN, IL17RB, DEFB105A, SLURP1, AGRP, CCL27, BMPR1A, KL, CHUK, CXCR6, IL3, AGTR1, CCL4L2, CMTM2, SLC40A1, PSMD4, XCR1, DHX58, ECPAS, PSME3, BCL10, HLA-B, TFR2, LECT2, AHNAK, GMFG, TNFSF13B, PLXNB3, INSL4, ESRRG, HTN3, PPP3CC, PLAUR, IL5, S100A16, IFNL2, CYLD, LBP, SEMA5B, STING1, RABEP1, CCL17, DEFB131A, HTR3B, TRIM27, DEFB106B, RETN, AMELX, CXCL13, PIK3R1, QRFP, GREM2, ELN, PSMD3, MLN, MANF, UBXN1, ORM1, STC2, APOBEC3H, GLP1R, LGMN, IFNA13, IL32, APOBEC3C, OBP2A, OPRK1, CHP2, GIP, OXT, PSMD14, STC1, PSMD13, IL4, HLA-DOB, TAFA1, SEMA7A, IREB2, IFNA17, PTN, LCNL1, NENF, ULBP3, ERAP2, NFKBIZ, C3, EPOR, TGFB2, NRAS, TLR4, SEPTIN7, IL18R1, REG3G, EBI3, MUC4, PRDX1, ANGPTL1, XCL1, IL20RB, MAVS, DEFA3, VEGFA, CTSB, SST, BPIFB2, DEFB134, PRDX2, HJV, FABP5, KRAS, RFXANK, CGB7, HMOX1, GHRHR, IL11RA, FLT1, IL12RB1, NFKBIB, DLL4, JUND, NR1H3, CGB5, PDYN, LGR4, PIK3CG, CGB2, IL2, IFNG, F2R, DUOX2, MR1, OGFR, CD86, LCN15, MARCO, FGF18, PNOC, NR2F2, MBL2, PTH2, CRABP2, HSPA1L, GPHB5, KIR2DS4, COLEC10, HLA-DRB4, IL1R1, PGRMC2, JAG2, PIK3R5, CRLF1, SEMA5A, IL33R, NRP1, PLXNB1, CMTM3, CIITA, SOCS1, CCL26, LOC102724971, THPO, HLA-DQA2, CD8B, TGFB3, BMP10, NOD1, FGF2, GPR32, IFNA5, TNFSF13, KIR2DL3, HLA-DMA, CSK, LHCGR, RAET1G, HSPA1A, PDGFD, MX1, CNTFR, GRK2, MAPK14, HLA-G, PSMD11, DEFB103A, IL23A, CCL19, CALCR, EPO, CCN1, FLT4, AZU1, STAB2, RBP1, JAG1, NR1H4, ANGPTL2, PSMC2, SBDS, XCL2, IL27, OPRM1, IL21R, ANOS1, CSH2, CXCL1, FGF22, TNFSF10, WFIKKN1, CCK, IFNA2, NFYB, AQP9, LRSAM1, FABP3, NTF4, PCSK2, IL17C, NFATC3, LMBR1L, FGF20, IL1RN, CCL15, PPIA, SEMA4G, AKT3, POMC, ITGAV, S100A3, FCGR2B, CSF2RB, DEFB108B, FLT3, GMFB, IGF2, MSR1, TSHB, APOH, CD14, NPR3, FOS, PSME2, AR, CCL7, IGF2R, TNFRSF10B, PROC, ISG20L2, FSHR, SEMA6A, HSP90AA1, GH2, SKIC2, IL13RA2, CCL28, MIF, IL36B, C5, IL9, JAK1, ERAP1, IFNA4, NRG4, PRL, IGF1R, NR5A2, GAST, CER1, GNAI1, IFNAR1, CHIT1, AMH, KIR2DS3, DEFB126, EDNRB, TMSB4X, CELA1, IRF9, CD70, FGF14, APOBEC3F, ZC3HAV1L, HSPA4, PGLYRP1, NEO1, IL6, HLA-DMB, IFNL3, IL36G, TMSB15B, APLN, CXCL3, ESR2, DEFB115, UCN2, DEFB119, IL17RC, TNFSF15, HTR3D, MASP2, IL1RAP, CD1A, IL7R, VIM, MICB, VDR, TRAF3, CDNF, NEDD4, PSMC1, PIK3R2, CTSS, PRTN3, IKBKG, HFE, VGF, HGF, IFNW1, CSPG5, IL17RD, DEFA5, PDF, TNFAIP3, TGFA, TNF, IL17RA, HNF4A, SEMA4D, UTS2, CMKLR1, SLC22A17, OPRD1, CLDN4, CALCB, CXCL8, SCT, TLR3, ISG20, NGF, PI15, IL27RA, NR1I3, IL33, ARRB1, IL1R2, FGF11, ILK, R3HDML, VEGFC, HMGB1, SEMA3F, S100G, HAMP, CXCR4, MAPT, CCR3, CMA1, NUDT6, PRLH, CXCL16, B2M, FIGNL2, PIK3CA, FGA, ENG, CD1B, FABP7, BMP2, NFATC2, CCR10, IFNA1, KDR, SPP1, IGL, AVP, IFNB1, PGLYRP4, HTR1A, DEFA1, NR1I2, ENDOU, UMODL1, NR0B2, ISG15, DKK1, EREG, IL36R, CCL2, ELANE, LPA, IL34, RNASE7, DCK, DEFB103B, ADRM1, IL1A, VAV1, PTGDS, LCN2, OLR1, CCL22, COLEC12, IL20, NPPC, VEGFB, DEFB130B, VTN, SLC29A3, PDCD1, TNFSF18, CALCRL, TNFSF4, IFNA10, NR2C1, KLRC1, IL15RA, CD72, PPP3R1, KLRC2, INHBA, PDGFA, LEPR, IL17F, FGF23, ANGPTL5, SEMA6B, CCL4L1, PPP3CA, INSL3, ANGPTL7, BMP4, S100B, TRIM5, SFTPA2, IL22RA2, IL22, TNFSF12, CORT, ACTG1, PLXNC1, CRLF3, INHBB, EDNRA, FGR, HLA-DPB1, PAEP, F2RL1, S100A6, ACTA1, IRF5, CCL5, MALT1, GDF11, CRH, CMTM7, IL6ST, OASL, BPIFC, PIK3R3, KIR2DL5A, PLAAT4, MC3R, PTK2, CD40, S100P, FGF13, CD74, ADA2, CYBB, BST2, PSMC4, FGF8, MCHR1, DEFB4B, PTHLH, FGF7, IL12A, RETNLB, NFATC4, DEFB124, OBP2B, VAV2, CCL1, ADCYAP1R1, LTB4R, ACKR4, PSMD8, THBS1, GCGR, DEFB104B, OSTN, DEFA6, CXCL10, LTBP3, GBP2, NR2E1, ORM2, LGR5, DEFB125, LCN10, CYSLTR1, TFRC, VAV3, LCN12, GDF6, PLSCR1, CGB8, FGF12, GNRH2, PPARG, FGF4, NR2E3, GCG, S100Z, LIF, CD8A, FGF21, CR2, DEFB116, GPHA2, PSMB8, PTH, UBR1, PSME1, OAS1, MAPK1, INSL5, GSK3B, KIR2DL2, IAPP, IDO1, PYY, HTR3A, APOBEC3A, GHSR, IFNA8, CAMP, SYK, NTS, LCN6, HTR3E, TLR2, S100A12, CD19, HDAC1, IL23R, GAL, LCN8, BMP15, S100A7, INS, DEFB107A, GUCA2A, NDP, NR0B1, NOX1, PSMD6, TNFRSF11B, NRG3, RAC1, IL12B, EPPIN, ADIPOQ, ELAVL1, BMP7, RNASE3, HLA-F, CSF3R, PF4V1, FPR1, NRTN, IFNGR1, SEMA3A, CRLF2, IL2RB, PPP4C, CGB1, ESR1, DEFB113, CGA, SPAG11B, EDN1, RBP4, ADRB2, VCAM1, HLA-DPA1, ANGPT1, AVPR2, MC4R, JUN, KITLG, LEFTY1, INSL6, CYSLTR2, PSMD5, SEMA3D, NR4A3, IL21, FABP4, EGFR, SAA1, SLIT1, PTPN6, BACH2, DES, FGFRL1, CCN3, INSR, VEGFD, HLA-A, HSPA8, PTGDR, CXCL5, CTF1, HSPA6, CCR1, IFNA16, LCN1, ROBO2, MAPK3, CNTF, DEFB4A, LILRB3, CXCL11, CD79B, CXCR1, TOR2A, FGF5, ADIPOR2, KIR2DS5, FSHB, S100A14, IFNK, TNFSF14, PRKCB

Column: DataSheet1.xlsx-Supplementary_Table_1C-CD83
Caption: Click here for additional data file
Genes (27): EVI2B, CMA1, CCL16, KLRC1, CCL5, CCL17, BTLA, PDCD1, CD4, CD2, BACH2, B2M, IDO1, CXCL10, ITM2C, IL12RB2, DDX4, VSIR, GPR146, PRF1, CLEC4C, PMCH, CD40, HLA-E, CD8A, IFNG, CD1A

Column: DataSheet1.xlsx-Supplementary_Table_1C-LAMP3
Caption: Click here for additional data file
Genes (25): GZMA, SELP, IFIT1, HSD17B11, TPO, CD38, PLAT, CXCR3, CCL22, CD68, CD19, LAG3, VSIR, HLA-A, KLRF1, BANK1, CD58, CXCL13, CD226, TBX21, CD274, CD1E, TMPRSS6, MS4A2, LAIR2

Column: DataSheet1.xlsx-Supplementary_Table_1C-CCL1
Caption: Click here for additional data file
Genes (22): HLA-C, CD8B, CTLA4, SMAD2, CCND1, CD70, AHR, CXCR5, KDM6B, THEMIS2, IFIT2, CTSC, GZMB, TGFBR2, BLK, TPSAB1, CD209, TAP1, LGALS9, CD27, CD160, CLEC5A

Column: DataSheet1.xlsx-Supplementary_Table_1C-Unnamed_5
Caption: Click here for additional data file
Genes (18): ICOSLG, CYBB, CXCL2, CD28, BTLA, CXCL10, IL3RA, GLYR1, LAPTM4B, IFIT3, PDCD1LG2, STAT4, MEGF9, CXCR6, LGMN, CCL13, CD244, TNFRSF9

Column: DataSheet1.xlsx-Supplementary_Table_1C-Unnamed_6
Caption: Click here for additional data file
Genes (16): TFRC, SLAMF1, CD40LG, HLA-DQB1, FUCA1, CCL14, CD79A, CXCL13, GATA3, NECTIN3, ICOS, CD38, MNDA, IRF7, PLAUR, CD274

Column: DataSheet1.xlsx-Supplementary_Table_1C-Unnamed_7
Caption: Click here for additional data file
Genes (17): ISG20, TGFBR3, CTLA4, CD80, ICOS, F5, RNF145, NLRP12, IL12RB2, IL26, AIM2, GPNMB, CXCL9, IRF8, HLA-DQB2, CD79B, TNFSF14

Column: DataSheet1.xlsx-Supplementary_Table_1C-Unnamed_8
Caption: Click here for additional data file
Genes (16): PADI4, FCRL1, MMP7, TIGIT, LILRA4, SLAMF1, HLA-DQA2, MX1, HS3ST2, GNLY, PDCD1LG2, HAVCR2, LTA, TNFSF15, NETO2, IL11RA

Column: DataSheet1.xlsx-Supplementary_Table_1C-Unnamed_9
Caption: Click here for additional data file
Genes (16): TNFRSF18, CCL11, CSF2, ICAM1, SELL, HLA-DQA1, GZMB, FCRL3, KLRD1, MX2, TIGIT, TNFSF18, LAG3, LGMN, ADAT2, PHEX

Column: DataSheet1.xlsx-Supplementary_Table_1C-Unnamed_10
Caption: Click here for additional data file
Genes (15): CD70, PLD4, MMP9, CHST2, LAIR1, IRF4, IL4I1, IFNG, RSAD2, HLA-A, HVCN1, TNFSF4, TNFRSF25, MX2, TRANK1

Column: DataSheet1.xlsx-Supplementary_Table_1C-Unnamed_11
Caption: Click here for additional data file
Genes (14): TNFSF9, CTLA4, HLA-DMA, TNFSF10, TM4SF19, TIGIT, TNFSF8, RALGPS2, IL33, CXCL9, IL12A, PRKCQ, TNFRSF4, PTCRA

Column: DataSheet1.xlsx-Supplementary_Table_1C-Unnamed_12
Caption: Click here for additional data file
Genes (9): ICOSLG, NFE2L3, CXCL12, TNFRSF8, FCRL5, IL12B, HLA-DOB, ANXA1, TNFSF9

Column: DataSheet1.xlsx-Supplementary_Table_1C-Unnamed_13
Caption: Click here for additional data file
Genes (8): KIR3DL1, TLR2, IRF1, SIRPG, LIMA1, HLA-DRB1, TNFRSF9, CXCL10

Column: DataSheet1.xlsx-Supplementary_Table_1C-Unnamed_14
Caption: Click here for additional data file
Genes (8): PRF1, HFE, BMPER, IL1R2, LPXN, CD86, TNFSF14, PLA2G2D

Column: DataSheet1.xlsx-Supplementary_Table_1C-Unnamed_15
Caption: Click here for additional data file
Genes (7): IL2RG, HLA-B, BMP8A, STAT1, ICOS, ITGA2, PDCD1

Column: DataSheet1.xlsx-Supplementary_Table_1C-Unnamed_16
Caption: Click here for additional data file
Genes (7): TBX21, MX1, HSDL2, CXCL11, HLA-DRB5, CCL5, LAIR1

Column: DataSheet1.xlsx-Supplementary_Table_1C-Unnamed_17
Caption: Click here for additional data file
Genes (6): HTATIP2, HLA-DOA, IL21R, LCK, HMOX1, TNFRSF8

Column: DataSheet1.xlsx-Supplementary_Table_1C-Unnamed_18
Caption: Click here for additional data file
Genes (6): IL17B, FKBP1A, TRAF3IP3, HLA-DPB1, TNFSF15, CD276

Column: DataSheet1.xlsx-Supplementary_Table_1C-Unnamed_19
Caption: Click here for additional data file
Genes (6): TIGIT, TNFRSF9, HLA-DRA, CD86, TNFRSF14, TIRAP

Column: DataSheet1.xlsx-Supplementary_Table_1C-Unnamed_20
Caption: Click here for additional data file
Genes (5): ILF2, CCR8, MAL, IL33, IDO2

Column: DataSheet1.xlsx-Supplementary_Table_1C-Unnamed_21
Caption: Click here for additional data file
Genes (5): CX3CR1, LTA, PTGES, CD276, LILRB1

Column: DataSheet1.xlsx-Supplementary_Table_1C-Unnamed_22
Caption: Click here for additional data file
Genes (6): SLC35F2, DOK2, TNFRSF12A, CCR8, CD40, HLA-F

Column: DataSheet1.xlsx-Supplementary_Table_1C-Unnamed_23
Caption: Click here for additional data file
Genes (6): IL21R, TNFSF12, CD6, TNFRSF4, HLA-G, SCARB1

Column: DataSheet1.xlsx-Supplementary_Table_1C-Unnamed_24
Caption: Click here for additional data file
Genes (6): TNFSF14, PAG1, CD14, AHCYL1, HLA-DMB, CSF3

Column: DataSheet1.xlsx-Supplementary_Table_1C-Unnamed_25
Caption: Click here for additional data file
Genes (6): TNFSF4, HHLA2, SOCS2, HLA-DPA1, LAX1, BLNK

Column: DataSheet1.xlsx-Supplementary_Table_1C-Unnamed_26
Caption: Click here for additional data file
Genes (5): ETV7, IFIT3, BMP3, PLEK, CD244

Column: DataSheet1.xlsx-Supplementary_Table_1C-Unnamed_27
Caption: Click here for additional data file
Genes (5): RETNLB, CD274, PIK3CD, BCL2L1, CX3CL1

Column: DataSheet1.xlsx-Supplementary_Table_1C-Unnamed_28
Caption: Click here for additional data file
Genes (5): IFIT2, HAVCR2, SLAMF1, RRAGB, BMP5

Column: DataSheet1.xlsx-Supplementary_Table_1C-Unnamed_29
Caption: Click here for additional data file
Genes (5): CXCR2, CD27, XCL1, ACSL4, ISG15

Column: DataSheet1.xlsx-Supplementary_Table_1C-Unnamed_30
Caption: Click here for additional data file
Genes (5): CHRNA6, GPR171, OAS2, BTLA, TNFRSF10D

Column: DataSheet1.xlsx-Supplementary_Table_1C-Unnamed_31
Caption: Click here for additional data file
Genes (5): REL, LGALS9, BATF, BMP2, XCL2

Column: DataSheet1.xlsx-Supplementary_Table_1C-Unnamed_32
Caption: Click here for additional data file
Genes (5): TMIGD2, LAX1, OAS3, TBX21, CXCL14

Column: DataSheet1.xlsx-Supplementary_Table_1C-Unnamed_33
Caption: Click here for additional data file
Genes (5): CD2, ADPRH, CD28, CCL28, CD44

Column: DataSheet1.xlsx-Supplementary_Table_1C-Unnamed_34
Caption: Click here for additional data file
Genes (5): TNFRSF4, CXCL3, CD53, CD48, PPARG

Column: DataSheet1.xlsx-Supplementary_Table_1C-Unnamed_35
Caption: Click here for additional data file
Genes (5): ANKRD10, TNFRSF25, KLHL6, BST2, BMP6

Column: DataSheet1.xlsx-Supplementary_Table_1C-Unnamed_36
Caption: Click here for additional data file
Genes (5): CD274, CD40LG, SLAMF6, CCL21, OAS1

Column: DataSheet1.xlsx-Supplementary_Table_1C-Unnamed_37
Caption: Click here for additional data file
Genes (5): CASP1, CXCL9, NOX1, ADORA2A, CD40

Column: DataSheet1.xlsx-Supplementary_Table_1C-Unnamed_38
Caption: Click here for additional data file
Genes (5): SIT1, LY75, PLA2G2A, CCL23, VTCN1

Column: DataSheet1.xlsx-Supplementary_Table_1C-Unnamed_39
Caption: Click here for additional data file
Genes (5): IL6, TNFRSF4, CD160, NPTN, IFIT1

Column: DataSheet1.xlsx-Supplementary_Table_1C-Unnamed_40
Caption: Click here for additional data file
Genes (5): CD79A, CD44, TNFRSF18, IFITM3, SSTR3

Column: DataSheet1.xlsx-Supplementary_Table_1C-Unnamed_41
Caption: Click here for additional data file
Genes (5): CD247, GRSF1, TNFSF18, IL1RN, IL17RD
